Paper: PMC5517520 (part 50 of 64)
Source: Rummagene, which extracts columns of genes from supplementary tables. Genes are given as human symbols even where the study used another organism, and not in the table's order.

Column: 41598_2017_5960_MOESM3_ESM.xlsx-Supplementary_Table_3-Unnamed_82
Caption: kinase substrates from PhosphoSitePlus6, we generated high, medium and low stringency consensus motifs for **3**  Supplementary Table 3
Genes (34): TTC39B, DNMT3B, WNK2, CCNB3, ANKS6, MYL12A, PDE3A, MYL9, ZC3H18, TG, MYL12B, OTOF, SMG5, ATXN7L2, MAP6D1, FAN1, NR3C1, DTX1, SYT17, DAPK3, USP4, BICRA, SIM1, MAP3K3, THOC2, BORCS8-MEF2B, DNAJC6, ANKS1B, VAV2, VPS35L, PKD2, MEF2B, ZSCAN22, ARGLU1

Column: 41598_2017_5960_MOESM3_ESM.xlsx-Supplementary_Table_3-Unnamed_83
Caption: kinase substrates from PhosphoSitePlus6, we generated high, medium and low stringency consensus motifs for **3**  Supplementary Table 3
Genes (14): MAP2K4, DYRK2, H3-5, RTN4RL2, H3C1, MYL12A, H3-4, H3C15, MYL12B, ZCCHC14, H3-3A, WDR25, H3-7, MYL9

Column: 41598_2017_5960_MOESM3_ESM.xlsx-Supplementary_Table_3-Unnamed_84
Caption: kinase substrates from PhosphoSitePlus6, we generated high, medium and low stringency consensus motifs for **3**  Supplementary Table 3
Genes (825): KIF26A, EP300, CABIN1, ZMYND8, NHS, ERI3, CACNA1H, MRTFA, FMN2, TJP2, NCKAP5L, KIF3B, ANKS6, DCTN1, RNFT2, LARP1, CNGB1, PPM1D, GYS2, TTBK1, VPS11, NUP50, MSGN1, CEBPB, MPC1L, WASF3, CBX2, KANK2, TP53I13, ZSWIM6, HEATR4, CARS1, GPRIN3, ABCA10, APOE, ASH1L, CAPN11, ARHGAP32, KLF16, FHIP1B, NR4A3, TSLIG3C, DMWD, CREBBP, HLA-A, NONO, GDF2, PITX2, RELCH, SMG1, LGALS8, UBR4, NSD3, CFAP54, RPA1, MYRF, SNX2, SYNPR, GPR39, TENT4A, PPIP5K2, NKX6-1, NFIC, CDC42BPG, FHIP2A, MAP3K7, OSTM1, BARD1, PCNX3, ZNF462, REXO1, NPY, DOCK3, IRF9, SNPH, POLR3GL, SGK2, TFE3, PGK1, CROCC, PSD4, BDH2, NUB1, OR51F1, VPS9D1, SPEN, DNMT3B, MTOR, TMEM266, ZBTB22, IGF2BP2, PROSER1, PCLO, PTPRC, BEST3, SSTR1, KLF12, VWA7, TAF1C, CD34, GATA2, PRDM10, NMT2, PHF21B, MAP3K21, SCAF1, TBC1D25, PKD1, UBQLN4, ERBB2, AVL9, LRRFIP1, ADNP, MUC3B, EVI5, KCNV1, PLEKHG3, SPATA31A3, DMKN, TACR3, UVRAG, C3orf70, AMER3, ADGRG4, TBX20, MYH9, C11orf87, EIF2AK4, GPR50, DENND5A, TRMU, TICRR, KAT6B, TNFRSF8, SSX2IP, RIN3, SNIP1, KCNH4, PRRC2C, PHETA2, HMX1, LDB3, C8orf58, CASKIN2, SENP6, TMEM14B, CMTR1, MUC5B, SYNRG, PCNX2, ABCC6, SAP130, FOXC2, TEP1, PRR19, PRRT4, RUSF1, EIF4G1, CCDC88C, MISP, FOXO3, SUPT5H, PPP4R4, NBEAL2, MYO15A, UNC79, LIMD1, WNK2, MADCAM1, IGDCC3, RUSC2, TACR1, PRKCA, CEP170, KIF1B, AVPR1B, CIC, SMTN, ABCA9, PODXL, HSPA1B, RPA2, EGR1, RFX1, C17orf75, ARID4B, MTCL3, IGSF9B, MYO5B, VAPB, RFXAP, UNC45B, KRTAP4-16, ADNP2, PRR36, PHLPP2, MADD, SIK1, MIIP, ZNF185, EGR4, CFAP97, TNIK, GSK3A, MUC17, VSTM2B, SOX9, FAM89A, MLXIPL, CD19, P2RY2, GLB1L, SYTL1, ARID3C, IGSF8, PHLPP1, ELMO3, KLF4, STAC, CMYA5, CUL4B, LTBP4, ZNF865, CHIC1, POM121, KIAA0319, ARHGAP33, CHD9, MIA3, UBE4B, CSF2RB, CDT1, IL1RAPL2, TEX28, RAB36, ZSCAN9, PPM1J, CORO7, AP5Z1, RANBP3, ADRM1, COQ8B, SNAPC3, PPP1R37, SETD1B, CAMTA1, SP8, SRRM4, CELSR3, ATRIP, PHF21A, DDX54, ZNF384, SSC5D, SMG7, PITX3, UNC5B, TMTC1, PRAMEF12, GTPBP2, ECI2, ZNF609, ARHGAP4, GDA, ANKRD40, MTNAP1, RENBP, KMT2A, RAB11FIP1, ZFHX4, CATSPER4, TBX18, ZC3H13, HCN4, ZNF831, MALRD1, MCM3AP, ZBTB44, RBM41, OXER1, ARPP21, AGAP2, RFXANK, GINM1, C1orf167, BSN, ARMC9, HECTD4, SFPQ, SKI, MAST2, SMNDC1, C2orf81, QRICH1, DLG1, ANKS1B, TCF4, CCNB3, HCFC1, GRXCR2, PHACTR1, MAST4, OFD1, INPP5D, SOBP, HOXD3, MYO9A, MEGF8, CEP68, BEGAIN, RTL8C, HERC2, NAV3, SPATA31A5, ACBD3, TRAPPC9, ISCA2, PNKP, SHB, FSIP2, HIVEP2, TENM3, POLQ, GATA4, CORO1C, ZNF800, CEBPD, KMT2E, TNFRSF25, LMO7, KCNA6, VPS50, DOP1B, DOCK5, IPCEF1, TTC3, CLEC11A, RNF214, SMG8, RAB12, MSL1, BRME1, ABCA8, FAM227B, NPAS1, PRB2, FAAP100, PLEKHA4, MUC7, WASL, ALPG, SPECC1L, STOML2, YEATS2, POU2F1, ATXN7, PTPN23, TCF3, MED16, GON4L, LZTS2, PCDH15, ITGB1BP1, STARD9, DUSP7, TMCC3, KLHL14, SQSTM1, ZFP36L2, SETD1A, STRIP1, SLC6A7, SUOX, DTHD1, FARP2, EPB41L1, ACRBP, GMEB2, ARHGAP44, HELB, TOM1L2, ZFP36L1, ARHGAP39, KCNH2, BRPF3, HCN2, RALGPS2, TANC1, ARID1A, RBM25, UBQLN3, BAG3, SKIC2, TCF23, MAP2, PPFIA3, FPGT-TNNI3K, PRDM1, PLIN4, RAB11FIP3, BOD1L1, TENT4B, COPG1, DISP2, SP4, RYR1, INSM2, OSR1, DNHD1, TJP1, BAZ2A, EVL, TIAM2, PAX8, ATF7, ATXN7L1, HSPA1A, PI4K2A, ANKHD1-EIF4EBP3, ARAP2, BAZ2B, ZNF385B, ELK1, HFE, SUGP2, SPATA31C2, VILL, MAMSTR, RTEL1, ZNF541, TMEM52B, ASIC3, RFLNA, ZBTB21, HOXB2, LIMA1, IRS2, KMT2C, EMSY, CABLES1, MRC2, CDH19, ZNF35, NIBAN1, NCOA5, MEF2B, ASXL1, PGK2, PHF1, UNC80, ABCA12, KIF19, CDK13, EPRS1, SCRIB, PRDM2, PROB1, KBTBD6, PLXNA3, DCC, NUP88, SLC25A43, TMEM245, IRAG1, KRABD3, SLC23A2, TRAPPC12, TMEM164, WNK1, ANK2, PER1, GRM5, RALGDS, TTF2, FYCO1, HLA-B, PAXIP1, GATA5, C2CD3, NAV2, DGKK, ZBTB38, PLD2, NRG3, ICAM5, ARHGAP27, NEUROG2, DSCAM, CTTNBP2, INCENP, TRIM4, ATF5, TSC22D4, SPATA31E1, TRIM71, HOXB3, MAP7D1, PRR5-ARHGAP8, ERVFC1, USP36, HOMER2, GSPT2, SLA2, KIAA1671, TMEM154, FOXA1, MINDY1, PRRT1, ACD, TLE4, RBM20, PALLD, FUBP3, MROH5, SSBP4, MSANTD1, PACS2, DBP, ZNF280D, KHSRP, NTRK1, TRIL, GLIS3, CNGA3, PDX1, CELSR1, TICAM1, TRIP10, ZFHX2, HSPA6, TAPBP, EXD3, PLAGL2, LPIN3, ZNF683, THADA, ANKRD50, SPATA31A7, LMNB2, AMMECR1, FOXL2NB, MYBPHL, POM121C, NDRG2, BCAR1, CHD6, ZNF843, TNS1, TNXB, SP1, CDK2AP2, SUSD3, BRAF, TRPS1, GAB3, USP9X, NYNRIN, FRAS1, NID1, HS1BP3, NTSR1, TNK1, CCNG2, CSF3, MYC, DYRK1B, MINDY2, TMEM14C, NCCRP1, EMX1, HHIPL2, PPP1R13B, SETDB1, SSRP1, RAPGEF6, HNF4A, FAM13C, IL18BP, TUT4, BCAS3, TNKS2, WNT10B, NEB, MIER1, FBXO42, PPP1R15A, HSPH1, DTNA, JPH2, HS3ST3A1, KMT2D, MPDZ, NINJ1, SZT2, EPN1, ARHGAP8, C16orf82, IFT80, COL27A1, ZBTB4, APBB1, RALGPS1, DDIT4, LRRC36, PIK3R2, TNK2, RC3H2, ALPL, SEMA3G, PXN, EDA, SPTBN5, URB1, NISCH, BMP6, RAB44, ITPKB, ENTREP2, CELF1, NEURL1B, FUS, CASZ1, SRCAP, TAB3, DISC1, KLC3, IL17RA, NALF1, PNMT, MT-CO3, KLHL1, TEX14, RIN1, ANKIB1, TTN, ZNF236, CCN5, ZFHX3, BUB1B-PAK6, EDC4, MSH6, INS-IGF2, BORCS8-MEF2B, CELF6, SNAP91, RARG, GAB1, TGFB1I1, LHX1, BCL3, BCL2L12, HUWE1, BLTP1, CTTNBP2NL, GOLGB1, SLC35F1, SNTB2, ZNF775, ARAP3, ANTXRL, ZKSCAN1, WWC3, LRRK1, PHF2, ERVFRD-1, RGL3, DCLRE1C, CWF19L1, SH3BP1, FOXO6, AHDC1, KCNH3, NOD2, CDC42EP3, SALL3, FOXN4, ARHGEF12, ATXN2L, ZNF839, FOXN1, LY6G5C, KANK3, MYH10, SHROOM1, ANO8, OTUD1, NES, GPATCH2L, IFI6, TSPAN10, HERC1, BAG4, SPATA3, RFX6, TLCD2, ZNF207, WWC2, FGFR3, ENG, BCORL1, TMEM74, NACA, MUC16, SENP5, B3GALT4, TMEM8B, RALGAPA2, HSPG2, TRPM4, SOX6, SEZ6L2, GGA3, PLEKHA7, SBF1, PKP4, MACF1, INTS12, BNIP5, IFI27, CXXC5, USP24, CCDC142, C1orf198, PPFIBP1, PARM1, CYGB, UTP14A, MYH11, ZFPM1, CACNA1I, KIF20A, NSD1, DIPK2B, NHSL3, CHD1, CAMTA2, GGN, PPP1R12A, TET3, RNF169, SHC4, CECR2, SPATA31A6, ZC3H3, R3HCC1, AHNAK2, DYNC2H1, PLAG1, GIGYF1, BRD2, RHOBTB2, ETV1, RLIM, HOXA11, ZCCHC8, GPR143, TUT1, EPC2, DIP2C, KIAA1217, HCN3, ZFAND3, ANXA5, FAM193A, DMD, CFAP20DC, LRRC4B, ZNF362, RYK, BIN1, AGBL5, CTNNB1, TMEM132D, ZNF469, GRAMD1A, ZCCHC14, SPATA31A1, ATAT1, DENND4C, NUP214, ANK1, VHLL, PIGG, PRSS38, MAP3K5, FBXW9, ZNF408, PURA, TBPL2, MED13L, UTP14C, ARID2, ZNF142, CTC1, ARHGEF17, LOC102724428, NUP42, AAMP, GAS2, SRMS, TSC2, TRPC1, RAI1, SETD2, BIN2, KIF3C, TNNI3K, USP54, NAA11, CETP, IGFBP1, ZC3H10, C2CD2L, SYN3, DECR2, POU2F2, NFAT5, STAB2, RBM44, KIF18B, CCNF, MUC12, SEC24B, RAD51D, SPATA31C1

Column: 41598_2017_5960_MOESM3_ESM.xlsx-Supplementary_Table_3-Unnamed_85
Caption: kinase substrates from PhosphoSitePlus6, we generated high, medium and low stringency consensus motifs for **3**  Supplementary Table 3
Genes (71): ADAMTS7, PLEKHM2, WNT4, SPTB, GFRA1, USH1C, RIMBP3C, ATXN7, SRSF4, KIF7, MACC1, OLFM4, CXXC5, RBM20, MAP3K1, NAA30, SPEN, STK17B, ADAMTS13, GOLGA7B, GPR18, GRK3, OTOG, BRWD1, RFPL3, CARMIL2, EML2, BBS9, CPN2, HMCN1, GEMIN4, YTHDC1, UBR5, PPARGC1A, GGA1, RIMBP3, ZRANB2, KIF1A, FOXO3, RFPL2, WWC2, PLEKHG5, ADCYAP1R1, TDRD6, SRRM4, PNISR, ATRX, NKTR, PNN, ZCCHC14, CUEDC1, CHERP, WFDC3, KBTBD6, SEZ6L2, LGR6, ZDHHC15, WDR27, BRCA2, IRAK3, GGNBP2, IPCEF1, CDH13, GRK2, CHRNA4, PKHD1, RLIM, RIMBP3B, GCNA, MUC19, WDR12

Column: 41598_2017_5960_MOESM3_ESM.xlsx-Supplementary_Table_3-Unnamed_86
Caption: kinase substrates from PhosphoSitePlus6, we generated high, medium and low stringency consensus motifs for **3**  Supplementary Table 3
Genes (726): YY1AP1, ZNF276, ZNF526, RFLNA, COL7A1, ADGRA2, APC2, ATXN2, BTBD1, RNF225, GNL1, WNT6, SREBF1, PATZ1, ELF1, PRR12, ATP2B2, SYBU, AKAP1, PRR20B, MGA, MAP3K9, HECTD3, GIT1, SNAPC4, ATN1, THBD, MYO16, NFATC2, CACNA1A, ELFN1, KIF26B, RIMBP3C, COL1A2, COL4A1, MAMSTR, WNK2, PHF23, CSNK2A3, ILDR2, SOX4, HCN4, CCDC9B, HIC1, RTN1, ARID4B, SYNPO, DNAJC30, THRAP3, FGF9, TENM3, ERBB3, EBF2, MLLT10, KCNQ1, TCP11L2, PNPLA1, CDK5RAP2, HTT, BAHCC1, TNFRSF13C, OS9, EPN1, MAP3K21, ASXL2, SHISA8, ZC3H13, SLC2A4RG, SWI5, UTRN, PDE12, COL13A1, NEURL1, IRF2BPL, IHH, RALY, SRRM1, ZNF512B, LCA5, BARHL1, ANKRD34A, MNT, ITCH, NUP205, DCLK2, SLCO4A1, APC, RNF223, REEP2, LIME1, ABLIM2, MLXIP, ANK2, PCNX3, XIRP1, KRABD3, BTBD6, SERPINA10, CASZ1, GNS, DOK2, IGDCC4, DYRK1B, PDX1, DTX2, NCCRP1, SNCAIP, PCSK1N, VPS9D1, USP6, TNNI3K, DACH1, CCDC120, KMT2D, PROSER3, FAM117A, CAMTA2, GDF1, EZHIP, MED26, CENPC, SMARCE1, SERTAD4, NPHP4, BAZ2B, ADRB1, DMRTB1, TNFSF9, ABI3BP, GRIN2C, FMN1, CASKIN2, TMEM278, MAPK7, FAM47B, DUSP28, DBP, GREB1L, KMT2B, DOCK1, NHS, TNFRSF21, BCL9, RREB1, ANK1, NYNRIN, MYO9A, ITGA7, FRMPD1, ZYX, SCYL1, DBX1, HLX, EIF4EBP3, NKX6-1, MSH5, IRS1, GRM5, AGAP2, RIMBP3B, MCM3AP, SH3BP1, PAPPA, PNMT, ZFR, RGL2, ZNF574, ACD, SYT5, KDM6B, PLCE1, SORCS2, CSMD3, GRID2IP, GPR143, KMT5C, TLE2, HCN3, COL19A1, ARHGEF1, COL5A2, IRX4, NRCAM, CCDC74A, SNAI1, VPS37C, SLC7A10, DENND2A, COP1, GRB10, PHKA2, PLEKHG5, SRRM2, EIF5, CENPV, GAREM2, SFPQ, PGCKA1, SNX11, CIT, DNASE1L2, SCRIB, SPRED3, FHIP1B, TADA2B, PRKD2, SYNPO2L, RABL6, CCHCR1, POU4F2, MUC5B, COL27A1, ARHGEF40, MEFV, PRR23D2, ELK1, MUC16, PRRC2C, SHANK3, NSD1, TEX2, ACR, SP7, DNM1, KIF23, FYCO1, ZMAT1, ZNF358, SSTR1, SUN5, DDN, E2F1, EGR4, FNBP4, BRF2, PALLD, NOTO, KCNH4, PRR20E, MIPEP, PCDHGC3, ZCCHC14, IGSF10, MICALL1, ASCC1, COL12A1, SRGAP3, SYNPO2, CADPS, LDB3, LBX1, TICRR, ZNF704, MAP3K1, BCAS4, MIDN, STRN4, SPATA18, BAIAP3, CDKN1C, MED14, COG1, PODXL, ZSWIM9, COL4A3, ARMC5, HECTD4, IRS2, DIDO1, TMEM119, COL18A1, SMARCC2, HIVEP2, MYBPHL, NEDD4L, KCNK10, UTF1, TMEM209, SMARCAL1, LRRC53, RIMBP3, ZC3H4, COL6A1, DCST2, NIBAN2, PSRC1, PIANP, SYNRG, SHANK1, KLHL1, RIN1, BCL2L13, TULP4, PRKCE, ZC3H18, PTK2, BARD1, VWA5B1, WIPF1, BLTP3B, MED13L, PRSS33, CABP4, CSNK2A1, FPGT-TNNI3K, PPP1R3D, AGGF1, CENPA, ZNF444, NISCH, EHMT2, CASC3, TONSL, TACC1, SRCAP, CIPC, TNKS2, MBD5, CCBE1, KANK2, COL22A1, CHERP, SRSF2, NSMCE4A, SRSF1, NUTM2F, HUWE1, ZFYVE26, DHX38, HES2, KIF1C, EXD3, SH3PXD2B, FAM149A, RENBP, VWA1, YEATS2, MRPL27, MAP7D1, ARAF, HRH3, SRRM4, MTCL2, KANSL3, KRTAP4-16, FBXO46, NR4A1, BICC1, SMAD5, RARA, COL2A1, CNGB1, MEX3D, INSM2, SYNJ1, POLR1A, PRR23D1, MICALL2, PPP1R37, PPARGC1A, NFRKB, NEURL1B, TMEM74, KDM4D, SLC11A1, ADAMTS4, CCDC9, MATCAP1, MRTFB, COL4A5, CD68, PHLDB1, FLT3LG, TNS2, BTAF1, IRX5, CRCT1, ERC2, PRAG1, KANK4, SPAG17, TRPV4, NBAS, NECAP1, AGAP3, SEZ6L2, ZEB1, MUC12, ROBO3, PPP1R13B, DENND1C, SP8, GAS2L2, ASIC3, CCDC74B, LPIN3, ATXN7, TTBK2, PRR20A, FLRT2, PIM2, SPATA31G1, SRRM3, DDX31, NFATC4, RNPC3, CIC, PLXNB1, ZRANB2, ITPKB, KCTD2, YTHDC2, PLCL2, NRIP1, TMEM245, SASH1, PRR20C, VWCE, HSD17B14, SLC9A7, PERM1, MAP3K10, PXK, TNRC18, PIKFYVE, NUSAP1, PLCH2, RSRC2, MUC17, EP300, ARHGAP45, MAST1, OXR1, PAK1, XIRP2, DCLK1, RGL3, ZFHX2, ZFP36, PKD1, PRKG1, ZBED4, GPHN, PRR36, JAZF1, NGLY1, COL16A1, TLE1, CNTNAP1, RAB12, NEURL4, NKTR, COL20A1, SZT2, GAS2L1, ARHGAP27, DGKK, SPNS1, POM121, TRRAP, TRIM33, FAM110D, TMEM201, SALL1, LRRK1, ZNF335, CDK13, SPIB, ZNF687, PPP2R3A, APOLD1, C2CD4A, SMAD9, DOT1L, TAF6, RIMBP2, USP31, MINDY4, ARHGEF2, ABHD16B, RPRD2, CBFA2T3, NPDC1, TSC22D4, PRR30, TTN, GLI4, EPB41L1, SALL3, C1orf159, RAPH1, WIPF3, CEP164, SLC26A6, GIGYF1, ANKRD13B, YTHDF3, AHDC1, LAMA5, PRR32, SEPTIN4, PHF21B, KLF16, ADARB1, TMEM150B, RBM20, MAP3K6, BCL6B, ZCCHC8, ZKSCAN2, ADAMTS7, RNPS1, TEX12, ARID2, GLIS1, KPRP, KAT2A, MAP2K4, EPB41L4B, PAX8, SMAD1, CUL9, ESAM, MTFR2, DUSP8, NOVA2, COL6A6, RPRD1B, TRIP12, TSLIG2, OGFR, IQCJ, ARHGAP33, PTDSS2, TNKS, KCNJ14, RHOV, RERE, COL6A3, ATF5, POLR2A, SORBS1, CSF2, ZNF524, EIF4G1, COL4A6, ARHGAP42, RALGDS, PHACTR4, TMEM200C, GPR179, COL3A1, BCLAF1, ATXN2L, INAVA, ADCYAP1, DCAF10, USP32, ZIC5, ZFHX4, NAV2, COL11A1, MAP4, WNK1, ZNF592, RNF44, BTBD19, TTC28, EDC4, FSAF1, LYSMD2, TRPM5, PPRC1, SMTNL2, MAP1B, CDK2AP2, KLHL7, SREK1, ADGRL3, LNX2, NUTM2G, SCAP, MCL1, SMTN, OTOP1, ATOSB, AMOTL1, IDUA, CPAP, EML3, SHD, PKMYT1, FBH1, CDC20B, EPS8, KHNYN, LPIN1, PER1, SUDS3, TLE4, NKX1-2, MCTP1, B3GNT8, PLA2G3, AGBL5, MDC1, AMOT, RARG, SLC7A4, PDLIM3, NR4A2, BSN, GPR173, TRPC1, FCGBP, SPACA3, COL4A2, RASGRP3, PCLO, FCHO1, USP26, SIGLEC8, CACNB2, RAPGEF2, TENT4B, PPP1R13L, PRMT2IP, PTPN13, BPTF, CAMKK2, KRT12, MAST3, KLRG2, CEP170B, POM121C, SQSTM1, TUT1, NACA, PTPRD, INPP5J, ACHE, PRDM2, ALPK3, DDHD1, JPH3, PAXX, ZBTB4, GAS2, ZNF318, CELSR3, MYPOP, MAPT, EIF3F, IRAG1, DOK3, MYO15A, BRSK1, BAIAP2L2, GTSE1, SNIP1, COL4A4, RFNG, FOCAD, ARHGAP44, GPATCH8, ANKRD33B, RTCA, GGN, PRKAG2, TOX2, BANK1, CHD4, PPP4R3A, RLIM, PPP1R3F, MNX1, MUC5AC, MYCBP2, MAST4, CHRDL2, SLC5A2, ZFHX3, KNDC1, PHRF1, ANO8, MRTFA, FAT3, SH2B1, NYAP2, FAM149B1, SRSF11, COL14A1, PDLIM2, CDT1, ARAP1, WWC3, PKN2, JMY, TFPT, KLF11, CADPS2, PABIR2, SSC5D, PRR20D, POM121L12, SCAF1, FOSL2, CUX2, KMT2C, ASH1L, USP54, NGEF, ZCCHC2, VAX2, TOGARAM1, BCL3, PCED1B, WNK4, KLF2, DMRT2, RNF208, POU2F1, ATF7, ZNF469, TSC2, DLG5

Column: 41598_2017_5960_MOESM3_ESM.xlsx-Supplementary_Table_3-Unnamed_87
Caption: kinase substrates from PhosphoSitePlus6, we generated high, medium and low stringency consensus motifs for **3**  Supplementary Table 3
Genes (1417): CNTN1, IRS2, SMPD1, PLEKHM2, DBF4, LYST, INSRR, PCDHA4, IKBKG, DACH1, KMT2B, TBC1D8, PRR23D1, ZNF185, SMARCC2, WDR91, CD14, ZBTB3, ITGAX, TMC4, ASXL2, TAB3, PHRF1, IRS4, CRNKL1, ZRANB2, RRBP1, CSNK1G2, CDX2, UBQLN3, NIPAL4, RRP12, PREB, RBBP8NL, CASS4, AJUBA, RFX2, IL17RD, DSCAM, ARHGAP5, EMX2, SHANK1, RAPH1, KDM6B, FBXO31, MMP2, CCDC180, CELSR1, ICE1, OR6S1, CHAD, BCL3, SPEN, OR4E1, EPHB1, NID2, WDR62, MAGEA4, NAV1, GRIK4, STUB1, DAP3, ZNF319, KLRG2, FBXL19, CCDC39, CDX4, MKI67, VPS8, AMPD2, JAK3, ESF1, ZNF689, MACO1, KIRREL2, H1-2, ANKS1B, OPRM1, MOCS2, CELSR3, LSM11, TIAM2, BCL11B, TOM1L2, OR10Q1, OR6K2, STX10, ZNF394, CNTN2, SRRM2, AKNA, TOP6BL, CNTROB, MPDZ, PER1, ERCC5, FAM171A1, PANK2, MRPL21, RPS6KA2, FOXI3, FNDC1, CHD2, MCTP2, PRICKLE2, KCNH3, HIRIP3, TMEM216, SHANK3, MAPK7, SPAG9, CREBBP, PLEKHA4, SRSF7, AMER1, CAMSAP3, PTPRU, ADCY3, GYS1, DPP10, ZNF875, TAS2R20, RBM20, ABCB9, NSD1, CCNK, TBC1D10B, TMEM131, SCAF11, SSTR1, AXL, CACNA1I, SRRM1, CELA3A, ZPR1, GIGYF1, DACT2, PARD3, DDX31, NEMP2, DCAF5, WNK2, GAS2L1, APMAP, DRC8, RNPC3, NR4A3, PARVB, RPP21, PACS1, ZNF780B, FOXK1, DNAH3, KANSL1, ABCD1, RAPGEFL1, NPR1, NEIL1, TAS1R2, EMX1, TAF5L, SCAF1, SMC1B, NUP210L, CWC22, ZMYM5, TICAM1, MED12L, CNOT12, MIB2, MEGF9, GTPBP3, PRRC2C, NR2C2, DAGLA, TPBGL, CCND1, ANKK1, GAS6, PNPT1, CDCA3, MYRIP, ARHGAP33, TGM1, FAT4, CFAP70, HSPA12A, CFAP54, ABCA13, STAT5B, ADAM10, RAD23B, DLG5, HDAC4, SH3GL3, ATG2B, SRSF4, MEFV, MRPL10, WNT10A, SLC19A1, KCNH2, FBXL16, KAT7, VSX1, HYDIN, MSX1, SHB, EPPK1, SLC43A3, CIART, E2F7, WWC2, TMEM71, SORT1, FOXO3, CEP170, ATRIP, OVGP1, ECM1, ALKBH8, DHX15, GBF1, ZNF592, ZNF683, CPEB3, TRIM37, PPP1R12B, CEP97, SLC5A5, SRGAP3, ABHD18, APBB2, EN2, TSPOAP1, RBM15B, KIF26B, DCHS2, ZNF843, ARID4B, PANK3, OTUB1, ELFN1, SNX11, FAABTP, DOCK1, CHID1, CENPB, EPHA7, SETD1A, DEDD, SEZ6, NIN, LGMN, HIVEP2, DNAJC24, UBR4, PKD1L1, ADAM22, ITGA2B, ANAPC16, NR3C1, MYRFL, FBXO8, PDE8B, OPN4, RBM12B, CREB3L4, BCL9L, ZC3H3, DYRK3, SALL1, LGR6, HCN2, HAUS4, RCSD1, NEURL4, SRRM3, PIF1, PDCD7, ROBO2, CCDC22, PPP1R10, KIAA1671, TENT5B, B3GAT3, LAMA3, DESI1, CBARP, PRPF38B, ATG2A, GRSF1, LOC100653049, PRR23D2, PLXNB3, PACS2, SIK2, COG2, H3-5, MTBP, TMEM255B, SOX3, ITIH4, BICRA, BLTP3A, TCF12, TMEM107, GFER, BTBD18, C11orf42, RGS12, GAP43, MYO18A, PTPRN2, PODN, GLI4, PCDHGA12, NPAS3, NR4A1, APC2, NR6A1, ST6GALNAC1, SYN2, URB2, ADNP2, SRSF8, ABL2, HSD17B11, IGFBP7, PRPF19, REC8, LRRC56, ARHGAP23, KIAA1614, KCNB1, MATN3, CUX2, TOX2, TECPR1, MAP3K11, KPRP, MAP2, PPM1J, RGL3, CHD4, EDN2, ZFP36L2, CHRNE, NCOA7, IP6K2, GPRASP3, RAG2, DCP1B, NFATC2, KDM5C, ZIC5, MUC16, SENP3, CD96, BRSK2, BRD10, CSPG4, FLOT2, PLD4, ZCCHC10, H3-4, ADAD2, SEMA6B, MS4A12, SPATA31G1, COL4A3, TSEN54, BIN2, ANO2, DOCK2, WIPF1, NOS1AP, CNST, DPYS, WNK1, MLLT6, TAPBP, PRKDC, HOXB1, NALF2, KRTCAP2, COL19A1, RYR2, CASKIN1, VWDE, THBS4, NOP53, SEMA4G, MCRS1, PRKAG2, ALPK2, IGSF3, TLE5, ABCE1, DYRK1B, TMEM108, MICAL1, SH3PXD2A, BICD2, MCL1, HDGFL2, SLC26A9, VWA3B, RBBP6, SDF4, MROH7, PEX1, DUOX2, DAB2IP, DESI2, ADRB1, VAT1, PABPC4, FSIP2, CDH23, AWAT2, MACROD1, PTX3, ZNF280C, GYS2, KLF11, SLC7A3, LMBR1, TENM3, CASZ1, DENND4B, BAZ2B, CHRNB4, NEK1, ADCY2, FAM114A2, CSMD1, ARMC2, WFIKKN1, CASC3, CIROZ, MXI1, ST6GALNAC3, RADIL, LHX9, STAT4, LGI3, SLC4A1, BID, TAF4, AHCTF1, DMWD, HJURP, TRA2B, ASPSCR1, TRPM5, TRPS1, IFI30, ZNF124, FAM90A23, NCOR1, PCDH8, SKIC2, FSCB, NKX3-1, TKFC, NOSIP, GGN, RGL2, UVSSA, NPNT, FHIP1B, BRD2, ACD, MED1, PODXL, KIAA1549, TNFRSF8, NUB1, AQP12A, ARHGAP42, BCKDK, ABCA12, S1PR2, RSRC1, MCM4, RFX1, FAM90A1, UBAC2, SACS, BHLHA9, SWI5, VGLL1, AMDHD2, BAHCC1, ZFHX2, STAT5A, COX15, MINDY4, AGMAT, SASH1, PICALM, LAMC2, C4A, SOX12, ZNF687, PRCC, BCORL1, ZSCAN5C, KDM4D, MAPKBP1, ZNF497, LY9, CAPN12, SSBP4, GPRIN3, NPPA, CAND1, SSC5D, PLCD3, CLEC16A, TBXT, PRR14L, GFRA2, PLEKHD1, HELZ2, NBR1, KLHL5, TACC1, CDH17, PINK1, ACAA1, PXDN, FOXD2, IL6R, AKAP12, TGFB1I1, TM9SF4, DAAM2, NOL4L, CCDC88C, FAM133B, PROSER2, MTSS1, PKHD1L1, LGI4, ATG13, ULK1, HIPK1, SYNPO, LTBP4, PSD2, RFC4, USP37, CCL3, ARHGEF26, SREK1, HEATR5A, CLSPN, FGFBP3, NACAD, MGAM2, MTMR14, AASDH, KAT5, SRSF11, SNX21, MTSS2, PLCB3, CHST8, ZC3H7B, EXO5, RAI1, ARHGEF40, IL17RA, C2CD3, NR1I3, CDH22, HOXA2, PCDHA8, PTPN13, NKX1-2, SOX30, ARNT2, ZMYM4, TOM1L1, PCDHA13, DAPK1, ADAM20, CDH5, ARHGAP21, YY2, NPHP1, JPH4, FOXL2NB, NFAT5, BCAM, HNF1A, DSG1, AHDC1, CNMD, PKD1, PJA2, RBM12, LTBP1, UBN1, CCAR2, CRAMP1, LRFN2, PRDM8, DUSP7, PUM2, HECTD1, SYCP2, SLC35D3, RALGDS, DYNC2H1, ADGRB2, TNFSF9, AKAP6, CDT1, WNT10B, YLPM1, DNAH2, SPOCD1, CTC1, KRT34, RPN2, ZNF106, DACT1, MTMR3, ARAP3, EPS8, KIAA0319, BLOC1S3, RHBDD2, CLDN23, LGR5, FAM171B, HNRNPA1L2, ABHD15, METTL22, ASH1L, EBLN2, ZNF638, CENPF, MMEL1, SCEL, FCHO1, LYSMD3, STOX2, ATRX, POM121C, LPIN1, PRR32, DMBX1, FAM199X, SLC47A1, LARP7, DUT, LAMB2, FASN, AEBP2, TBX22, SLC22A7, AFG2A, NCBP3, SECISBP2, ECH1, ASCL2, FRYL, ANKLE2, CWC25, BCL11A, PGLYRP2, CCDC88A, MAP3K10, ABHD11, RITA1, RBMX, PCF11, UBASH3A, RPL13, CLCN2, MICALL1, NUMBL, ZNF692, MICALL2, ARHGAP39, ERCC3, COP1, C2orf78, GRIN2D, PPFIA2, SPHK2, RIMS2, SYNPO2L, DACT3, HPS4, C7orf33, ENPEP, SOCS7, FLRT2, LEMD3, LRRN4, NIT2, FOXC2, HMGXB3, SPATA2, ANKRD24, OSBPL7, PCDH12, PLEKHG2, ADGRL1, ITGAM, RIMS1, ARHGAP32, RHPN2, KCNG2, BIRC6, NEFL, TTC8, SLC35B2, DCANP1, DEDD2, NEK9, CPLANE1, ZNF579, IQCB1, KLHDC3, CDKN1B, RP1L1, CUX1, PLXNA2, FAT3, MLLT10, KMT2D, ELF3, FN1, TPCN2, EPOP, ANK3, PLEKHB1, NAMPT, OLIG1, IGFN1, ALKBH5, CYP3A5, MXRA7, AP1M2, SON, SEC14L1, PANK1, MAP3K4, HDAC5, NLRP9, ANAPC1, HOXC6, APBA1, PLCG1, CCHCR1, SFSWAP, FAT1, RAPGEF1, SLC26A2, TNS1, MAPK4, RPS6KB2, EVPL, ESS2, SH3BP4, PLS3, H1-4, EPN3, U2AF2, PPIP5K1, ARMC9, VEGFD, LMNTD2, RNF6, NUP214, ELK1, ISLR2, ZC3H8, SH3PXD2B, DLGAP3, TANC2, ID2, SLC17A5, BRI3BP, KANSL3, TTLL2, SYNC, GGA3, SLC44A5, CCM2L, DSP, PGAM5, PATL2, MTF2, TRMT2A, HYCC2, IL1RAP, MLNR, SPATA31F3, PRP4K, ICAM1, ESPN, HMX3, MALRD1, HCN4, AADACL4, HS1BP3, NFE2L1, NKD2, ASXL3, INTS3, ZSCAN5A, CCDC14, HOXA13, GNPTG, VPS13C, KANK2, LMTK1, TSC22D4, CNNM3, RYR1, RNF115, ADAM33, RAX, DPY19L2, NFATC4, RBMXL1, PTH1R, FZD5, PLCE1, HSD17B2, BTAF1, KIF1B, DENND2A, MICAL3, GAK, PRRC2A, ZKSCAN7, MRPS10, CCNE1, TONSL, OBSCN, COL17A1, HCRT, PLCL1, CCSER1, TMEM131L, CROCC2, ANKS1A, TBX18, VWA5B1, CACNA1H, DUSP8, NEDD4L, COMMD3-BMI1, GPATCH8, ZNF791, HOXA3, DYSF, CCSER2, ZNF318, CROCC, KLF10, MRPL43, SDK2, PIP4P1, IQSEC1, UBAP2, EGR1, GAB1, CEP135, PER3, CD93, SRSF6, PPP1R13L, FZD8, WNK4, CXCL13, LIMD1, SYNE2, PCDHB13, NCOR2, ELN, FAM13A, SHISA5, CCDC93, CEP128, MAP3K9, MAP1A, MED17, TPRN, MUC17, UBA1, MYCBP2, MRTFB, B4GALT1, MATCAP1, SLC34A1, TNS2, TLE4, ZNF565, UBE2S, PRR36, SEC31A, SNCA, PCGF3, ZBTB47, DCAF15, SPTBN2, MAGI1, TMEM200C, VWA5B2, VARS1, ARHGEF11, KLHDC8B, PRPF38A, INPP5E, TBKBP1, SPATA1, TRIM16, OTOG, TTBK2, LPA, FAM90A26, MROH1, WRNIP1, GJA5, LRRK2, AQP12B, METTL14, NBEAL2, ZBTB7A, FCRL3, CENPE, LCOR, PCDH17, ADGRG6, KDM4A, KAT8, H3C15, PALM2AKAP2, IP6K3, ATP6V1A, OTOP3, MCM3AP, INTS1, KAT6A, TRIOBP, REPS2, CEACAM19, HSD17B14, PTPRN, MARVELD3, FGFR4, TRANK1, ICAM5, STIM1, FRMPD3, DCN, ZNF395, SZT2, ATXN2, LCN12, FGB, CACNA1E, ZNF274, PRR14, GIP, DNAAF2, DST, FOXG1, TEX28, CLSTN3, PARP16, RASSF7, CHD8, RAMP1, RUSC2, PTPRM, PRC1, ZBTB46, AP1G2, FAM90A14, FOXD1, PTCD1, NOS3, IRF2, APOBR, PPEF2, PCDH20, GRM6, ZNF501, VPS13A, ESPNL, AGAP3, MARK2, MFHAS1, SOWAHC, ZNF574, PSAT1, OR52N1, KRT33A, RYR3, SETD1B, POFUT4, PCDHGC5, LDLRAD2, MAP1S, KBTBD4, SLC25A43, NCAPH2, MUC19, IGSF9B, FAT2, PHACTR3, MBD6, AFF4, LSMEM2, PCGF2, DSG3, DSC2, NDUFS4, IGSF1, SGIP1, ANO1, DONSON, PTPRQ, SRSF2, PLOD3, BRSK1, HSPB8, WHRN, WDR90, VPS16, HERC2, TSHR, MXRA5, SHQ1, FAM187B, PTPN14, VIM, ZNF324, TET1, CDKN1A, STX5, ATP11C, CDCA5, DDR2, KANK4, DOCK11, DUS3L, PRPF40A, MTRES1, MAP3K21, ATPAF2, GCK, PPP1R12A, EIF3C, ATP2B2, POM121, ZNF362, ZCCHC8, PITRM1, PLCH2, TMEM74B, CREB3L2, ZFHX4, CAPN13, OR52N4, AIDA, NYAP2, LRIT2, SERINC2, CYREN, PPARGC1A, HELZ, H1-3, LAMA1, TAF8, RTN4, RNF157, FNBP4, TAOK2, BIVM-ERCC5, CHD3, MAML3, HASPIN, GPR149, WDR26, MCF2L, ZNF214, IRS1, PCSK6, TEX15, L3MBTL1, MAP3K15, TARBP2, MUC6, OGFR, TLR3, DHX40, ITIH5, HS3ST4, TFE3, HEXD, SPEG, CEP164, FAM90A22, ZNF703, SKIL, H3C1, MMP11, ZNF555, NASP, GMEB2, PNPLA6, PRR30, STK32C, PIAS4, NCOA5, SLC35E2B, H3-3A, CCDC166, FRMPD4, PEX2, EIF3CL, RTP3, XPC, INCENP, ESRP2, C4B, CUL7, GSX1, RANBP2, CIITA, PPFIBP2, ZNF469, NCOA6, HTT, GPR37, C10orf71, RUNX3, NR1D1, ZBTB21, ZNF140, IGSF9, NISCH, LMNB1, KMT2C, XKR5, ACVR2A, MYO15B, ZFYVE27, PCLO, C19orf47, PCDHA11, ADD2, ZBTB25, CORO1B, FGD5, UBR5, ZNF831, THAP4, VASN, GNL2, KLHL34, ARID3C, HHIPL1, PCDH18, ALOX12B, ILKAP, SYNRG, PLEKHG3, FNDC4, SFMBT1, LPCAT2, DAPK3, TRA2A, ARHGEF17, IP6K1, PCDHAC1, NOVA2, APC, DNASE1L1, CACNA1F, RNF214, ECPAS, ZFP30, TLE2, SNAPC4, RAB11FIP1, FAM90A9, DOCK3, NAGS, ZNF433, C6orf132, FAM53A, CASK, SDR42E1, LRRN4CL, PCDH19, KCNC1, PLEKHA6, TIE1, TMEM158, OR4D10, RPUSD4, ST6GALNAC4, PCDH10, FRRS1L, SLC26A5, PDXDC1, WWC3, PCDHA10, MED28, RASSF8, FOXI1, ZSCAN5B, UTS2R, MYLK, ROBO4, ANPEP, STAG2, FOXE1, PKN3, SRARP, TNC, OSBPL5, KDM2B, ERICH3, ZNF197, CMBL, ZC3H12D, PKMYT1, RGS11, FSTL5, INPP5J, HECTD4, EFCAB8, ZNF596, PKD1L3, COL4A1, TIAM1, KIFC2, NMD3, RAET1E, LRP1, CCDC27, NKX6-1, NHSL3, ZFPM1, ADGRA1, CHRNA3, PRDM13, ENTR1, ATP5MF-PTCD1, KAT6B, ADAMTS18, VASH2, BATF2, WEE2, SPX, OPA1, RBMS1, CLIP2, DNAH7, TOGARAM1, KCNT1, BMI1, APAF1, TRIL, ARHGEF28, VRK3, RELB, LAMP1, RPRD2, ZNF136, CEP170B, LRCH4, KLHL29, ABCB1, ZNF324B, MAGED2, TOP1MT, FAM156A, VAX1, FAM90A10, PCDHA5, ZNF287, BCAS3, CDK13, GPR179, FILIP1L, NUTM1, ZNF839, MYO1G, FOXA2, SACK1B, FAM53C, PLXNB1, MDC1, BHLHE22, CELSR2, ZFC3H1, TMEM101, SLCO5A1, PCARE, NES, DCHS1, TMEM230, ARGLU1, MAP6, HUWE1, ADAMTS2, TARS2, KCP, FGF11, SEC31B, PLEKHG4B, TCTN3, FAM163B, SCARF2, GJA1, DIP2C, RNF152, RFX6, MOV10, KLHL22, SIRT1, STARD8, GSX2, FBXL17, PPIP5K2, SYNE1, MEIOSIN, HEPACAM, CARD10, R3HDM1, PCNX1, MICAL2, HERC1, FREM3, DENND1A, TPR, DECR2, GFM2, TSC22D2, ATP2B1, MTHFD1L, RASGRP1, ARHGAP40, KAZN, TLE3, ECT2, FAM78B, SEMA4D, ZNF780A, SRCAP, CCDC138, KRT33B, NOTCH2, ARAF, SNAP91, BAZ1A, AP1M1, ARHGAP4, TTN, DMRT3, AP4E1, IGF1R, TMF1, FAM90A7, ROBO3, HDAC9, ADGRF3, SF3B1, SYMPK, INSYN2B, KRT31, TSHZ2, MED26, FAM90A8, SYTL4, PARG, RAVER1, VPS13D, SPATA31E1, PCDHA1, HHIPL2, FRMD1, BRPF1, CYLD, FBRS, PCDHA6, ZC3H18, BORCS6, IRF5, ABLIM2, ACSBG1, KNDC1, ZNF442, PRKAG3, SLC25A13, PAOX, WDR33, ANKRD53, CSPP1, H3-7, UBE3C, PLPP6, ERCC4

Column: 41598_2017_5960_MOESM3_ESM.xlsx-Supplementary_Table_3-Unnamed_88
Caption: kinase substrates from PhosphoSitePlus6, we generated high, medium and low stringency consensus motifs for **3**  Supplementary Table 3
Genes (171): CMYA5, SPTBN4, PROSER3, LMOD1, MAST2, SYNJ1, HDHD5, PFAS, C2CD2L, SLC4A7, PRPF38B, CRACDL, TBX2, PRR35, ATXN7L1, EMILIN1, MAP3K11, PNPLA1, ZFPL1, MAST1, RHO, IRF2BP2, GSG1, UMODL1, LRP10, USP21, MXRA7, PML, EYA3, FOXC2, PHLDB1, TNFAIP3, DGKK, MAPT, M1AP, LTBP4, DBP, AKAP17A, SRRM2, SOWAHB, SRSF2, IMMT, KMT2C, OAS1, CDAN1, SH3PXD2A, ADAM33, SCRIB, ZNF469, SORBS3, BAZ1B, SYT12, INPP5J, FAM149A, TLE2, DDX46, SLC4A1AP, PFDN6, TRIOBP, FOXL1, TMEM127, CCDC141, SIRT6, C10orf90, RASGRP3, IGDCC3, ABR, SAPCD1, COL17A1, CNTNAP2, TUT1, PKDREJ, DNLZ, KDM3B, ARHGAP30, INSM2, H1-10, BCAS3, USP37, MEF2D, UNKL, SACK1E, FOXN4, TICRR, CDK12, DISP2, GPR153, PPP1R37, SHANK3, GAS2L3, RTL4, PRR36, IFFO1, CEP57, KLF16, VPS37A, MRPL24, ATOSB, RIMS2, IGSF9, C1orf56, HEG1, SOX8, ARHGEF40, LRR1, IRS4, ASPSCR1, HDAC9, ELK1, HSFY1, TNS1, SPEG, PPRC1, HIVEP2, BEGAIN, FAM117B, ZC3H7B, PODXL, TBX18, KIAA0825, SRSF4, PRC1, LBR, RAPGEF6, SNRNP27, CAMTA2, MAST4, HOXA2, SCAF8, PLEKHG5, SON, CDC20B, TOGARAM1, SYNPO2L, RSRC2, SH3D19, SRSF1, MUC6, ERC2, SRCAP, KRT28, SRRM1, PPP1R13B, DNMBP, ZC3H18, RRP1, RIMS1, DSCAM, ZNF273, WIPF3, SFSWAP, CDHR1, BRSK2, ARTN, DZIP1L, ADIPOQ, PSD2, SRSF7, SLAIN2, SSC5D, BAIAP2L2, RNPS1, CELSR1, EIF4G1, TTLL5, RGL2, NCKAP5L, DENND1A, RBM15B, EZHIP, KCNH4

Column: 41598_2017_5960_MOESM3_ESM.xlsx-Supplementary_Table_3-Unnamed_89
Caption: kinase substrates from PhosphoSitePlus6, we generated high, medium and low stringency consensus motifs for **3**  Supplementary Table 3
Genes (11): H3-4, DYRK3, NLRP9, H3-3A, H3C15, H3-5, H3C1, AKT1S1, CREB1, CREM, H3-7
